Paper: PMC7931692
Source: Rummagene, which extracts columns of genes from supplementary tables. Genes are given as human symbols even where the study used another organism, and not in the table's order.

Column: Table_1.docx-0-ensembl_gene_id
Caption: 370 and adjacent non-cancerous tissues (n = 50) and matching with apoptotic-related genes ( **Table S1**)  Apoptosis genes extracted from the Deathbase  Click here for additional data file
Genes (52): FAS CYCS CASP6 TNFRSF10D TNFRSF10A TNFRSF10C BAX CASP8 AVEN BCL2L10 CFLAR FASLG MOAP1 XIAP CRADD BCL2L1 BCL2L14 BIK BID BBC3 TP53 BAD CASP7 CASP3 BCL2L2 MCL1 APAF1 CASP9 DIABLO BNIP3 ANP32A BNIP3L BIRC2 CASP10 PMAIP1 FADD HRK TNFRSF1B BCL2L12 SH3GLB1 TRADD TNFRSF10B BCL2A1 TNFRSF1A BIRC3 BCL2 BAK1 BMF RIPK1 TNFSF10 CSE1L BCL2L11

Column: Table_1.docx-0-external_id
Caption: 370 and adjacent non-cancerous tissues (n = 50) and matching with apoptotic-related genes ( **Table S1**)  Apoptosis genes extracted from the Deathbase  Click here for additional data file
Genes (53): RIPK1 CASP6 MOAP1 CASP9 CASP3 BBC3 FAS TNFRSF10B BNIP3 BCL2L11 TNF BCL2L12 FADD BIK CASP10 BAD BAK1 TP53 MCL1 BNIP3L BCL2L1 TNFRSF10A XIAP CASP8 SH3GLB1 BIRC2 APAF1 CRADD CYCS HRK BMF BCL2L14 ANP32A FASLG TNFRSF10C PMAIP1 BIRC3 BCL2A1 TNFRSF10D TNFRSF1A BCL2 BAX BID CSE1L BCL2L2 TNFRSF1B TNFSF10 TRADD AVEN BCL2L10 CASP7 CFLAR DIABLO
